Paper: PMC4222877
Gene lists read by software from the paper's tables and supplementary files (Rummagene). Names were converted to human gene symbols, whatever the organism studied; row order is not kept.

Column: pone.0111362.s007.pdf-0-Unnamed_1
Caption: [43]. In some cases, regression analysis showed significant effects of age or radiation dose (**Table S2**)  Age and dose dependence for expression of select mRNAs. Table provides results of regression models based on quantification of mRNAs shown in Fig. S5. Category, gene symbol, parameter values and uncertainties, and P values are indicated. Parameter values are omitted where assumptions are violated for a univariate model.(PDF)  Click here for additional data file
Genes (6): SOD2 SIRT3 CAT CDKN1A PPARGC1A PTGES
